Paper: PMC12222854 (part 7 of 8)
Source: Rummagene, which extracts columns of genes from supplementary tables. Genes are given as human symbols even where the study used another organism, and not in the table's order.

Column: 41598_2025_7579_MOESM5_ESM.xlsx-Pancreas-ISG15
Genes (1899): A1BG ABCA1 ABCC12 ABCG8 ABHD16B ABT1 ACAD10 ACAP1 ACKR3 ACKR5 ACOT7 ACOT8 ACOX2 ACSF2 ACSF3 ACTG2 ACTL10 ACTL7B ACTL9 ADAMTS13 ADAMTS6 ADCK1 ADCY3 ADCYAP1 ADGRE2 ADGRG4 ADGRG5 ADO ADORA1 ADPRHL1 ADRA1A AGAP2 AGAP6 AGAP9 AGBL1 AGER AGT AGXT AHCY AIPL1 AKAP13 AKAP3 AKT2 ALDH3A1 ALG10B ALG8 ALKBH3 ALLC ALOX15B ALOX5AP ALPG ALX4 AMBP AMER3 AMT ANAPC15 ANGPTL8 ANK2 ANKRD40CL ANKRD42 ANKRD49 ANPEP ANTXR1 ANXA6 ANXA9 AOC1 AOC2 AOX1 AP3B1 APBB1IP APOA1 APOB APOBEC3A APOBEC3B APOBEC3C APOC1 APOC3 APOL1 APOL2 APOL6 AQP1 AQP2 AQP6 AQP7 AQP8 ARAP1 ARCN1 AREL1 ARFIP1 ARFIP2 ARHGAP22 ARHGAP24 ARHGAP27 ARHGAP31 ARHGEF10L ARHGEF25 ARMC12 ARMC3 ARMC9 ARMCX3 ARMCX5-GPRASP2 ARPP21 ARSJ ART3 ARX ASB12 ASB2 ASB3 ASCL5 ASGR2 ASIC2 ASTN1 ASZ1 ATG2A ATP2A1 ATP2B4 ATP5F1B ATP5MC2 ATP6V1B1 AURKC AVPR2 AXDND1 AZGP1 B3GALT5 B4GALNT2 BANP BARHL1 BATF BCL6 BECN1 BEND4 BEST1 BEX5 BHLHE22 BIRC3 BLOC1S4 BLZF1 BMERB1 BOD1L2 BORCS6 BPI BPIFA2 BPIFB1 BPIFB3 BRD4 BRINP2 BRSK1 BRWD3 BSND BST2 BSX BTBD8 BTF3 C10orf105 C10orf88 C10orf95 C11orf86 C11orf87 C12orf57 C13orf46 C16orf46 C17orf75 C18orf63 C19orf84 C1QA C1QL2 C1QL3 C1QTNF4 C1QTNF6 C1QTNF9 C1R C1RL C1S C1orf116 C1orf146 C1orf210 C1orf87 C21orf58 C22orf15 C2orf81 C3 C4A C4B C5orf34 C5orf58 C6orf141 CA3 CA9 CACNA1S CACNA2D4 CACNG8 CALCA CALCB CALD1 CALHM1 CALML4 CALML5 CAMKK2 CAMKMT CAPN11 CAPN12 CAPN2 CAPN9 CAPS2 CARD14 CARHSP1 CARS1 CARTPT CASKIN2 CASP8 CATIP CAV1 CBS CBX5 CCDC120 CCDC167 CCDC174 CCDC181 CCDC184 CCDC188 CCDC194 CCDC197 CCDC200 CCDC30 CCDC69 CCER1 CCK CCKBR CCL26 CCL28 CCN5 CCNB1 CCNL1 CCNT1 CCR7 CCRL2 CCSER2 CCT3 CCT8 CD19 CD244 CD300A CD33 CD34 CD5 CD6 CD68 CD70 CD72 CD74 CD79A CD79B CD81 CDADC1 CDC123 CDC42EP5 CDCP2 CDH16 CDH18 CDH23 CDH6 CDHR2 CDKAL1 CDKN1A CDO1 CDX2 CEACAM1 CEACAM4 CEL CELA3A CELF3 CELF6 CENPE CENPVL3 CEP15 CEP162 CEP295NL CEP70 CETN1 CETP CFAP157 CFAP206 CFAP299 CFAP300 CFAP57 CFAP69 CFAP70 CFAP95 CFB CFLAR CFP CFTR CGB3 CGB5 CGB8 CH25H CHCHD1 CHCHD5 CHEK1 CHIC1 CHIT1 CHRNB1 CHST8 CIB3 CIDEC CILK1 CIMIP2B CKLF CKLF-CMTM1 CKMT2 CLCNKA CLEC14A CLEC17A CLEC20A CLP1 CLVS1 CLXN CMTM5 CMYA5 CNDP1 CNFN CNN1 CNPY1 CNRIP1 CNTN2 CNTNAP5 CNTRL COG4 COG7 COL11A1 COL13A1 COL1A2 COL21A1 COL22A1 COL25A1 COL26A1 COLGALT2 COPS4 COPS7A COPS8 COX14 COX17 COX7A2L COXFA4L2 CPED1 CPNE6 CRCP CREB3L3 CRHR2 CRISP2 CROCC CRYBB1 CSAG1 CSDC2 CSF1 CSF2 CSF2RB CSF3 CSF3R CSMD3 CST11 CST5 CSTF3 CT45A10 CT45A8 CT45A9 CT55 CTAGE15 CTAGE4 CTAGE6 CTAGE8 CTAGE9 CTRC CTRL CTSE CTSW CUEDC1 CUL5 CUZD1 CWC25 CWC27 CWF19L1 CXCL5 CXCR3 CXCR5 CXXC4 CYB561 CYP11A1 CYP11B1 CYP27C1 CYP2D6 CYP2D7 CYP4F11 CYP7B1 CYTH4 CYTL1 DAD1 DAO DAPL1 DARS2 DBN1 DBX1 DCAF8 DCAKD DCDC1 DCHS1 DCLK1 DCLRE1C DCST1 DCST2 DDC DDI1 DDO DDX11 DEPDC1B DEPP1 DGKZ DGLUCY DHFR2 DHRS7B DHX15 DHX38 DHX8 DIAPH2 DIRAS2 DIRAS3 DLC1 DLD DMD DMRT2 DMRT3 DMRTA1 DNAAF6 DNAH1 DNAH17 DNAH9 DNAI2 DNAJA4 DNAJB8 DNAJC14 DNAJC2 DNAJC24 DNAJC5G DNASE2 DNTTIP2 DOK4 DPAGT1 DPEP1 DPM3 DPPA5 DPY30 DRC11 DRC11L DRC7 DRGX DSCAM DSE DTNA DTX3 DTX4 DUSP12 DUSP29 DYNC2H1 DYNLRB2 DYNLT5 EBNA1BP2 ECHDC1 ECM1 EDN1 EDN3 EEF1AKMT2 EEF1AKMT4 EFCAB12 EFHC2 EFHD1 EFNB1 EHD3 EID1 EIF1AY EIF2B1 EIF2S3B EIF4EBP3 ELF3 ELF5 EMC3 EN1 ENDOG ENO4 ENTHD1 ENTREP1 EPHA1 EPHA10 ERBB2 ERCC6L ERICH4 ERICH6B ERLEC1 ERLN ERVH48-1 ETNPPL ETV2 ETV3L EVX1 EXO1 EXTL1 F13A1 F2 FAM111B FAM120C FAM13A FAM174B FAM180B FAM236A FAM236C FAM237A FAM25A FAM32A FAM3D FAM9A FAM9B FAT2 FBLIM1 FCER1G FCF1 FCGBP FCGRT FCMR FCN2 FDPS FERMT3 FEZF2 FFAR3 FFAR4 FGD3 FGF10 FGF17 FGFR4 FHL1 FKBP6 FLI1 FLT3LG FMO4 FMO5 FOLR3 FOXD4L3 FOXL1 FOXN1 FOXO4 FOXS1 FREM2 FRK FSAF1 FSCN3 FSTL5 FUCA2 FUT2 FYB2 FYTTD1 GAB4 GABBR1 GABRA2 GABRA5 GABRP GADL1 GAGE12C GAGE12D GAGE12F GAGE12H GAGE12I GAGE13 GAL3ST1 GAL3ST4 GALK2 GALNT2 GALR3 GANC GAP43 GAPDHS GAS2L2 GAS2L3 GAS7 GASK1A GAST GATA1 GATA4 GATB GBP2 GCM2 GCNT7 GDAP1L1 GDF15 GDF2 GDPD2 GEM GEMIN2 GEMIN7 GFM2 GFRA4 GGT6 GGTLC1 GGTLC2 GIMAP8 GIPR GJB1 GJB4 GJC3 GJD3 GLA GLI1 GLIPR1L2 GLIS2 GLP2R GLRA3 GLTPD2 GLUD2 GLYATL1 GMCL2 GMFG GMPR2 GNA15 GNAT1 GNG11 GNG14 GNG8 GNRH2 GOLGA6B GOLPH3L GORAB GP5 GP9 GPATCH11 GPATCH2L GPC6 GPHA2 GPN2 GPR119 GPR158 GPR17 GPR35 GPR37L1 GPR42 GPR50 GPR62 GPR68 GPRIN2 GPSM3 GPX2 GRB7 GRIA4 GRID2 GRIP2 GRK7 GRM1 GRM4 GRM5 GRP GSDMA GSPT2 GSTA4 GSTT4 GTF2E1 GTF2H2 GTF2H3 GTF2IRD2 GTF2IRD2B GUCA1B GUCA2B H1-8 H2AC18 H2AC19 H2AC6 H2BC10 H2BC18 H2BW1 H3C14 H3C15 H3C8 H3Y1 H4C11 H4C12 H4C14 H4C15 H4C9 HAND2 HAP1 HAPLN4 HARS2 HAS1 HAX1 HCK HDGFL1 HDX HEATR1 HEATR5B HEATR6 HELT HENMT1 HEPACAM HERC6 HFE HIF1AN HIF3A HINT3 HIVEP3 HLA-DMA HLA-DMB HLA-DOA HLF HM13 HMCN1 HMGN5 HNF1A HNF1B HORMAD2 HOXA2 HOXA3 HOXA6 HOXA7 HOXB1 HOXB13 HOXB3 HOXB4 HOXB5 HOXB7 HOXC5 HOXD12 HOXD9 HPD HRCT1 HRH1 HSD17B1 HSD17B2 HSFX1 HSFX2 HSH2D HSPA4 HSPB7 HSPH1 HTR1E HTR2C HTR3A HTR5A HUS1B HYAL1 HYDIN ICAM4 IDH3B IDS IFI16 IFI27 IFI35 IFITM1 IFITM2 IFNAR1 IFNL3 IFT52 IGFN1 IGLON5 IGSF1 IGSF21 IGSF22 IKBKG IL12RB1 IL17B IL18 IL18BP IL1RN IL27 IL2RB IL3 IL34 IL4I1 IMMP1L IMPA1 ING4 INHBE INO80D INTS2 INTS8 IRF5 IRF9 IRGC ISY1-RAB43 ITGA1 ITGAD ITGAX ITIH3 ITM2A IZUMO1 IZUMO2 JAM2 JPH2 JPH3 KBTBD12 KCNE5 KCNF1 KCNG4 KCNH7 KCNIP1 KCNIP3 KCNJ4 KCNJ8 KCNJ9 KCNK10 KCNMB1 KCNN2 KDM5C KHDC1 KIAA0513 KIAA1671 KIAA2012 KIF18A KIF6 KIFBP KIFC3 KIR2DL3 KISS1 KLF17 KLHDC4 KLHDC7A KLHL33 KLHL35 KLK1 KLK14 KLK2 KLK3 KLK4 KLK7 KLKB1 KNCN KRABD4 KRT13 KRT14 KRT15 KRT3 KRT31 KRT33A KRT33B KRT34 KRT78 KRT9 KRTAP10-11 KRTAP10-7 KRTAP2-1 KRTAP4-9 KRTAP5-10 KRTAP5-3 KRTAP5-4 KRTAP9-1 KRTAP9-2 KRTAP9-7 KRTAP9-8 KRTAP9-9 KYAT1 L1CAM L3MBTL3 LACTBL1 LAG3 LAIR1 LAMA4 LAMB3 LANCL2 LAPTM5 LBP LCE1A LCE3B LCN2 LDAH LDB2 LDHC LDLRAD4 LEFTY1 LEFTY2 LEO1 LETMD1 LGALS2 LGALS7 LGALS7B LGALS9 LGALS9B LGALS9C LGR5 LIAS LIF LILRA2 LILRB3 LILRB5 LIMA1 LIMS2 LIN28A LINGO1 LIPJ LOC100533997 LOC122455340 LOC122455342 LOXHD1 LPIN1 LRG1 LRIF1 LRPPRC LRRC15 LRRC25 LRRC3B LRRC49 LRRC4B LRRD1 LRRIQ1 LRRTM1 LRTM2 LSAMP LSM6 LTA LTA4H LTB LTBP1 LTBP4 LTF LTK LVRN LYRM1 LZTFL1 MACF1 MAGEA1 MAGEA10 MAGEA12 MAGEA2 MAGEA2B MAGEA9 MAGEA9B MAGEC2 MAGEH1 MALSU1 MAMDC2 MANEAL MAP2K5 MAP9 MAPK10 MARK3 MARK4 MARS1 MATK MBP MCCC2 MCCD1 MCMDC2 MCTS1 MDH1 MDN1 MDP1 MECOM MED25 MED28 MED30 MED4 MEF2D MEFV MEIKIN MEIOSIN MEPE MEST METTL15 METTL17 MGAT5B MGST2 MICA MICB MICU3 MID1IP1 MID2 MLF1 MLH1 MLKL MLXIPL MMACHC MOB3B MORC1 MORN2 MORN3 MOS MOSPD3 MOV10 MOV10L1 MPG MPZL3 MRE11 MRGPRG MRGPRX3 MRPL1 MRPL13 MRPL50 MRPL58 MRPS15 MRPS21 MRPS25 MRRF MRS2 MSANTD1 MSH4 MT1B MT1E MTBP MTERF1 MTFMT MTIF2 MTLN MTMR8 MTREX MTRF1 MTTP MUC3A MUC4 MUC5AC MUCL3 MVB12A MVP MX1 MXI1 MYBPHL MYC MYCN MYEOV MYF5 MYH3 MYH6 MYH7 MYL3 MYL7 MYLK2 MYO15A MYO18B MYO1F MYO1G MYO7B MYOM3 MYOZ3 NAALAD2 NAALADL1 NACA NAP1L5 NARS1 NAT10 NAXD NBL1 NBPF11 NCF1 NCR1 NCR2 NDC80 NDST1 NDUFA1 NDUFA9 NDUFAF1 NDUFC2 NDUFS5 NECAP2 NEDD4L NEDD8-MDP1 NES NEU2 NEU4 NEURL3 NEUROD1 NEXMIF NFIX NFKBIZ NGEF NHERF4 NHLH1 NIBAN3 NINJ2 NIPAL2 NKAPD1 NKX2-2 NKX6-3 NME7 NMT1 NMUR2 NODAL NOL12 NOL6 NOL7 NONO NOP10 NOS3 NOTCH4 NOX4 NPAS4 NPFFR2 NPHS1 NPIPA2 NPIPA3 NPLOC4 NPM3 NPSR1 NR0B2 NR2C2AP NR2F1 NRL NSA2 NSRP1 NSUN3 NT5DC4 NTF3 NTNG1 NTRK2 NTRK3 NUDC NUDT12 NUDT15 NUDT17 NUDT5 NUF2 NUP58 NUP62CL NUP88 NUPR1 NUTM1 OAS2 OLFM2 OLFM3 OMP OPN1LW OR14A2 OR3A2 OR51D1 OR52N2 OR6B2 OR6B3 ORC5 OSGEP OSR1 OTOP3 OXER1 OXSM P2RX1 P3R3URF PABIR3 PABPC5 PACRGL PADI3 PADI6 PAFAH2 PAH PAN2 PANX3 PARP12 PASD1 PAX7 PAX8 PAX9 PBDC1 PBLD PCCB PCDH1 PCDH11Y PCDH18 PCDHGB5 PCDHGC3 PCOLCE PCP4L1 PCSK1 PCSK2 PCYT1B PDE4B PDE4D PDE4DIP PDE6B PDGFRA PDGFRB PDPN PDZK1 PDZK1IP1 PDZRN4 PEBP4 PEX3 PFDN1 PFDN6 PGAM2 PGAP3 PGLYRP2 PHGR1 PHYHD1 PIF1 PIGT PIH1D2 PIK3R4 PIN4 PIR PKD1L2 PKD2L1 PLA2G2D PLA2G2E PLA2G3 PLA2G4F PLD4 PLEKHA6 PLEKHB1 PLEKHG4 PLEKHM3 PLPP7 PLPPR1 PLVAP PMVK PNLDC1 PNLIPRP2 PNOC POLR1F POLR2J2 POLR3B POLR3C POM121C POM121L12 PON1 PON3 POTEF POTEH POTEJ POTEM POU2AF3 POU2F3 POU5F1B PPP1R14D PPP1R15B PPP1R8 PPP3R2 PRAC1 PRAC2 PRAM1 PRCC PRDM1 PRDM11 PRDM6 PRDM9 PREPL PRIM2 PRLR PRM2 PROC PROX1 PROX2 PROZ PRP4K PRPF38B PRR15L PRR20A PRR20B PRR20C PRR20D PRR20E PRR20G PRR23E PRRX1 PRSS33 PRSS55 PRSS56 PRSS8 PRTN3 PSD4 PSENEN PSG1 PSG11 PSG4 PSG5 PSG6 PSG7 PSG8 PSG9 PSKH2 PSMB11 PSMD3 PSMD5 PSMD7 PSORS1C2 PTCH1 PTCHD3 PTGDR PTGIR PTGS1 PTH1R PTH2R PTN PTRH2 PYGM QARS1 QRFP QRSL1 R3HDML RAB17 RAB19 RAB29 RAB38 RAB3GAP1 RAB41 RAB6C RAB6D RABL2A RABL3 RAD51B RAI2 RAPGEF5 RAPGEFL1 RARA RARS1 RBBP5 RBBP9 RBFOX2 RBM18 RBM19 RBM25 RBM28 RBM34 RBM39 RBM41 RBM46 RBM47 RBM6 RBMY1B RBMY1D RBMY1E RBMY1F RBMY1J RCVRN RDM1 REC114 REC8 REPIN1 RERG RETN RFC3 RFX4 RFX5 RGS5 RGS7BP RHCG RIMBP2 RIMBP3 RIMBP3C RIOK2 RIPK3 RLBP1 RLIG1 RLN3 RNASE13 RNASEL RND1 RNF111 RNF112 RNF113A RNF169 RNF183 RNF185 RNF186 RNF39 RNF40 RNF43 RNF5 RNF7 ROBO2 ROBO4 RORC RPA2 RPAIN RPF1 RPL21 RPL23 RPL34 RPL37 RPL37A RPL5 RPL9 RPP14 RPS12 RPS6 RPS7 RPSA2 RRP12 RSL1D1 RSPH9 RTBDN RTL1 RTL4 RTN2 RTN4IP1 RTRAF RTTN RUNX1T1 RXFP4 S100A14 S100A3 S100B S100P S1PR3 SACK1A SAGE1 SAMD13 SARS2 SATL1 SAXO1 SBSN SCARA5 SCARB1 SCARF1 SCART1 SCFD2 SCGB1D2 SCGB2A1 SCGN SCIMP SCIN SCN4A SCN7A SCNN1D SCT SDAD1 SDHAF3 SEBOX SEC14L1 SEC14L3 SELENBP1 SELENOP SELPLG SEMA6B SEMA6D SEPTIN1 SERBP1 SERPINA1 SERPINA2 SERPINA4 SERPINA5 SERPINA6 SERPINB5 SERPING1 SETD4 SETDB1 SF3B3 SFPQ SFT2D3 SFTA2 SFTPA1 SFTPA2 SGCA SGIP1 SGK2 SGMS2 SH2B2 SH2D7 SH3BGR SH3BGRL SH3TC2 SHC4 SHF SHISA7 SHISAL1 SHLD1 SHOC1 SHOX SHOX2 SHROOM4 SIDT1 SIGLEC12 SIGLEC15 SIGLEC5 SIGLEC7 SIGLEC8 SIGLEC9 SIGLECL1 SIRT2 SIT1 SIX6 SLC10A1 SLC11A1 SLC15A3 SLC16A11 SLC17A8 SLC18B1 SLC1A3 SLC1A5 SLC22A11 SLC22A7 SLC22A8 SLC25A31 SLC25A45 SLC25A52 SLC25A53 SLC26A1 SLC26A2 SLC26A4 SLC26A9 SLC27A5 SLC28A1 SLC2A12 SLC2A5 SLC33A1 SLC35A2 SLC35B4 SLC35G4 SLC38A11 SLC38A4 SLC38A5 SLC38A9 SLC39A12 SLC39A2 SLC4A1 SLC50A1 SLC52A3 SLC5A10 SLC5A5 SLC6A16 SLC6A7 SLC7A9 SLC8A2 SLFN11 SLITRK2 SLITRK3 SMARCD2 SMPDL3B SNAP23 SNAP25 SNCG SNRPC SNRPD1 SNRPF SNTG1 SNURF SOCS2 SOFU1 SOX14 SOX15 SOX4 SP100 SP110 SP7 SP8 SPAAR SPACA3 SPACA5 SPAG17 SPATA12 SPATA13 SPATA18 SPATA6L SPATA9 SPATC1 SPEF1 SPEF2 SPEGNB SPG11 SPHKAP SPMAP1 SPMIP9 SPN SPOCK2 SPOCK3 SPON1 SPP1 SPRYD4 SRA1 SRC SREK1IP1 SRPRB SRRM5 SRSF8 SSPN SSR2 ST18 STAM STAM2 STAP2 STARD10 STAT5A STEAP4 STH STK11IP STMND1 STPG4 STRA6 STT3A STX1B STYK1 SULT1A2 SULT1A3 SULT1A4 SULT1B1 SUPT16H SYAP1 SYCE1 SYCN SYSRN SYT1 SYT17 SYT4 TACR2 TAF1 TAF12 TAF1A TAL1 TBATA TBC1D2 TBC1D28 TBC1D3B TBC1D3F TBC1D3G TBC1D3H TBC1D3I TBC1D3L TBC1D8B TBCK TBX18 TCAF1 TCEAL8 TCEAL9 TCF23 TCL1B TCN2 TCP11X1 TCP11X2 TDRD1 TDRD15 TEKTIP1 TEX12 TEX13D TEX19 TEX29 TEX44 TEX48 TEX55 TFAP2E TFCP2 TFF1 TFF2 TFF3 TFR2 TGM1 THBS2 THOC3 THSD7A TIA1 TIAL1 TIGD4 TIMM10B TIMM23 TKTL2 TLCD3B TLDC2 TLL1 TLR9 TMC2 TMEM102 TMEM106A TMEM114 TMEM119 TMEM126A TMEM14A TMEM161B TMEM196 TMEM213 TMEM233 TMEM239 TMEM248 TMEM26 TMEM33 TMEM39A TMEM40 TMEM42 TMEM70 TMEM89 TMEM92 TMOD3 TMPRSS12 TMPRSS13 TMSB15A TMSB15B TMT1B TNC TNFRSF10D TNFRSF13B TNFRSF1A TNFSF10 TNRC18 TNRC6A TNS1 TNXB TOGARAM2 TOLLIP TOMM40L TOR1A TP53 TP53AIP1 TP53TG3 TP53TG3B TP53TG3C TP53TG3D TPD52L1 TPH1 TPRX2 TPX2 TRAIP TREH TREM2 TREML4 TRIB3 TRIM17 TRIM2 TRIM27 TRIM36 TRIM50 TRIM58 TRIM6-TRIM34 TRIM61 TRIP11 TRMT10A TRMT2B TRPC3 TRPC5 TRPC6 TRPV1 TSEN2 TSGA10IP TSLIG2 TSPAN10 TSPAN12 TSPAN19 TSPOAP1 TSSK1B TTC33 TUBA3C TUBA4B TUBGCP3 TUFT1 TULP1 TVP23A TXNL4B TYROBP TYSND1 U2AF1L4 UBASH3A UBE2L3 UBE2U UBE4A UBLCP1 UBN2 UBOX5 UBR1 UBR2 UBXN8 UFM1 UGGT2 UNC13C UNC45A UNC45B UNC5CL UPK1A UPK1B UPK2 UPK3BL1 UPK3BL2 UPRT UQCC1 UQCC3 USE1 USP18 USP51 UTP14A UTY VAMP8 VAV1 VCAN VDAC1 VHLL VIL1 VILL VIPR2 VMO1 VMP1 VPREB1 VPS45 VPS50 VSIG10L2 VSNL1 VSX1 VSX2 VWA5B1 WDR13 WDR19 WDR46 WDR5 WFDC1 WFIKKN2 WHR1 WNT5A WWOX XAGE3 XIAP XKR6 XKRX XPNPEP2 XXYLT1 YPEL4 ZBTB11 ZBTB33 ZBTB40 ZBTB8B ZC3H6 ZC3H7B ZC3HAV1 ZCCHC12 ZCCHC8 ZDBF2 ZDHHC1 ZDHHC15 ZDHHC19 ZFP57 ZFX ZFYVE16 ZFYVE26 ZGLP1 ZIC1 ZIM2 ZKSCAN4 ZMYM3 ZMYND8 ZNF132 ZNF134 ZNF136 ZNF138 ZNF14 ZNF165 ZNF175 ZNF182 ZNF184 ZNF189 ZNF221 ZNF223 ZNF230 ZNF233 ZNF234 ZNF266 ZNF268 ZNF273 ZNF280B ZNF280C ZNF283 ZNF302 ZNF311 ZNF317 ZNF331 ZNF343 ZNF345 ZNF43 ZNF439 ZNF45 ZNF480 ZNF501 ZNF530 ZNF540 ZNF543 ZNF558 ZNF573 ZNF613 ZNF619 ZNF620 ZNF630 ZNF649 ZNF665 ZNF671 ZNF677 ZNF681 ZNF69 ZNF708 ZNF711 ZNF723 ZNF724 ZNF729 ZNF730 ZNF735 ZNF737 ZNF738 ZNF750 ZNF75D ZNF763 ZNF790 ZNF804A ZNF81 ZNF836 ZNF875 ZNF880 ZNF92 ZNF99 ZNG1B ZNG1E ZNG1F ZP1 ZRANB2 ZSCAN12 ZSCAN16 ZSCAN22 ZSWIM1 ZSWIM3 ZWINT

Column: 41598_2025_7579_MOESM5_ESM.xlsx-Prostate-DDX11L1
Genes (1835): A1BG AARD ABCA1 ABCC12 ABCC9 ABCG8 ABT1 ACAD10 ACER1 ACKR3 ACKR5 ACOT7 ACOT8 ACOX2 ACSF2 ACTL7B ACTL8 ACY3 ADAMTS13 ADAMTS6 ADCY3 ADCYAP1 ADGRE2 ADGRG4 ADGRG5 ADIG ADO ADORA1 ADPRHL1 ADRA1A AFF3 AGAP6 AGAP9 AGER AGO4 AGRP AGT AGXT AHCY AIM2 AIPL1 AJUBA AKR1B15 AKR7L AKT2 ALDH3A1 ALG3 ALG8 ALKBH3 ALLC ALOX15B ALPG ALX4 AMER3 AMT ANAPC10 ANAPC15 ANGPTL8 ANK2 ANKRD40CL ANKRD42 ANKRD49 ANPEP ANTXR1 ANXA6 ANXA9 AOC1 AOC2 AOC3 AOPEP AP3B1 APBB1IP APEX2 APOA4 APOB APOBEC3A APOBEC3B APOBEC3C APOC1 APOC3 APOL1 APOL6 AQP1 AQP6 AQP7 ARAP1 ARCN1 AREL1 ARFIP1 ARFIP2 ARHGAP24 ARHGAP27 ARHGAP31 ARHGAP9 ARHGEF10L ARHGEF25 ARL5C ARMC12 ARMC3 ARMCX2 ARMCX3 ARMCX5-GPRASP2 ARPP21 ARSJ ART3 ARX ASB2 ASB3 ASCL5 ASGR2 ASIC2 ASMT ASTN1 ASZ1 ATF6 ATG2A ATG4C ATP2A1 ATP2B4 ATP5F1B ATP5MC2 ATP6V1B1 AURKC AVPR2 AXDND1 B3GALT5 BANP BARHL1 BATF BCKDHA BCL6 BECN1 BEND4 BEST1 BEX5 BHLHE22 BHMT BIRC3 BLOC1S4 BLZF1 BMERB1 BPI BPIFB1 BPIFB3 BPIFB6 BRD4 BRWD3 BSND BST2 BSX BTBD8 BTF3 C10orf105 C10orf88 C11orf86 C11orf87 C12orf57 C13orf46 C16orf46 C18orf63 C19orf38 C19orf81 C19orf84 C1QA C1QL2 C1QL3 C1QTNF4 C1QTNF6 C1R C1RL C1S C1orf116 C1orf210 C1orf87 C20orf141 C21orf58 C22orf15 C2orf81 C3 C4A C4B C5orf34 C6orf141 C8orf48 C9orf152 CA14 CA3 CA9 CABLES1 CACNA1S CACNA2D4 CACNG2 CACNG8 CALCB CALHM1 CALML4 CALML5 CAMKK2 CAMKMT CAPN2 CAPN9 CAPS2 CARD14 CARHSP1 CARTPT CASKIN2 CATIP CAV1 CBR4 CBS CCDC120 CCDC126 CCDC152 CCDC167 CCDC181 CCDC184 CCDC188 CCDC194 CCDC197 CCDC200 CCDC30 CCDC69 CCDC81 CCER1 CCK CCKBR CCL26 CCL28 CCM2L CCN5 CCNB1 CCNB2 CCNB3 CCNT1 CCR7 CCRL2 CCT8 CD300A CD300LB CD33 CD34 CD5 CD6 CD68 CD70 CD72 CD79A CD79B CD81 CDA CDADC1 CDC123 CDC14C CDC42EP5 CDCP2 CDH16 CDH6 CDHR2 CDKAL1 CDKN1A CDO1 CDX2 CEACAM1 CEACAM19 CEACAM4 CEL CENPE CENPVL3 CEP15 CEP295NL CEP70 CES1 CETN1 CETP CFAP157 CFAP206 CFAP298-TCP10L CFAP300 CFAP36 CFAP43 CFAP57 CFAP69 CFAP70 CFB CFP CFTR CGB5 CGB8 CH25H CHAC2 CHCHD1 CHEK1 CHI3L1 CHIC1 CHIT1 CHM CHRNA2 CHRNB1 CHST8 CIDEC CIITA CIMIP2B CKMT2 CLCNKA CLDN12 CLEC19A CLEC20A CLEC3B CLP1 CLVS1 CLXN CMTM5 CMYA5 CNDP1 CNFN CNN1 CNPY1 CNRIP1 CNTN2 CNTNAP5 CNTRL COG3 COG7 COL13A1 COL1A2 COL21A1 COL22A1 COL25A1 COL26A1 COLGALT2 COPS7A COPS8 COX14 COX17 COX7A2 COX7A2L COXFA4L2 CPED1 CPNE5 CPNE6 CRADD CRCP CREB3L3 CRHR2 CROCC CRYBB1 CSAG1 CSE1L CSF1 CSF2 CSF2RB CSF3 CSF3R CST5 CST9 CSTF2 CT45A3 CT45A8 CT45A9 CTAGE15 CTAGE4 CTAGE6 CTAGE8 CTAGE9 CTRC CTRL CTSW CUL5 CWC25 CWC27 CWF19L1 CXCL5 CXXC4 CYB561 CYP11A1 CYP11B2 CYP21A2 CYP27C1 CYP2D6 CYP4F11 CYP7B1 CYTH4 CYTL1 DAB2IP DACH1 DAD1 DAO DAPL1 DARS2 DBN1 DBX1 DCAF13 DCAKD DCC DCHS1 DCLK1 DCLRE1C DCST1 DCST2 DDC DDI1 DDO DEPP1 DGKZ DGLUCY DHFR2 DHPS DHRS3 DHRS7B DHX15 DIAPH2 DIRAS2 DLD DMD DMRT2 DMRT3 DMRTA1 DNAAF6 DNAH17 DNAH9 DNAI2 DNAJA4 DNAJB8 DNAJC14 DNAJC2 DNAJC5G DNAJC8 DNASE2 DNHD1 DOK4 DPAGT1 DPM1 DPM3 DPPA5 DPY30 DRC11 DRC12 DRC7 DRGX DSCAM DSE DTNA DTX3 DTX4 DUSP11 DUSP12 DUSP29 DYNC2H1 DYRK4 EBNA1BP2 ECHDC1 ECM1 EDN1 EDN3 EEF1AKMT2 EEF1AKMT4 EFCAB12 EFHC2 EFHD1 EFNB1 EHD3 EID1 EIF1AY EIF2B1 EIF2S3B EIF4EBP3 ELF3 ELF5 ELOVL6 EMC3 EN1 ENDOG ENO4 ENPP6 ENTREP1 ENY2 EPHA1 EPHA10 EPHA3 EPX ERGIC2 ERICH4 ERICH6B ERLEC1 ERLN ERVH48-1 ETNPPL ETV3L EXO1 EXOSC5 EXTL1 EZHIP F13A1 F2 FAM111B FAM120C FAM133A FAM13A FAM174B FAM237A FAM25A FAM3D FAM9A FAM9B FAXDC2 FBLIM1 FCER1G FCF1 FCGBP FCGRT FCMR FDPS FERMT3 FFAR4 FGD3 FGD4 FGF10 FGF17 FGFR4 FHL1 FKBP6 FLT3LG FMO1 FMO4 FOXL1 FOXN1 FOXS1 FREM2 FSAF1 FSTL5 FUCA2 FUT2 FYB2 FYCO1 FYTTD1 GAB4 GABBR1 GABPB2 GABRA2 GABRA5 GABRP GADL1 GAGE12C GAGE12D GAGE12F GAGE12H GAGE12I GAGE13 GAL3ST1 GAL3ST4 GANC GAP43 GAS2L2 GAS2L3 GAS7 GASK1A GATA1 GATB GBP2 GCNT7 GDAP1L1 GDF15 GDF2 GDPD2 GEMIN2 GEMIN7 GET1 GFM2 GFRA4 GGT6 GGTLC2 GHRHR GIMAP8 GIPR GJA1 GJB1 GJB4 GJC3 GJD3 GLA GLI1 GLIPR1L2 GLP2R GLRA1 GLRA3 GLUD2 GLYATL1 GMCL2 GMFG GMPR2 GNA15 GNAT1 GNG11 GNG14 GOLGA6A GOLGA6B GOLGA6C GOLGA6D GOLGA6L10 GOLGA6L2 GOLPH3L GORAB GOT1 GP5 GP9 GPATCH2L GPHA2 GPN2 GPR158 GPR17 GPR35 GPR37L1 GPR42 GPR50 GPRIN2 GPX2 GRAP GRAPL GRB7 GRID2 GRIN3A GRIP2 GRK7 GRM4 GRP GSDMA GSPT2 GSTA4 GSTT4 GTF2E1 GTF2H3 GTF2IRD2 GTF2IRD2B GTPBP8 GUCA2B H1-8 H2AC18 H2AC19 H2AC21 H2AC6 H2BC18 H2BC21 H2BC5 H2BW1 H3C14 H3C15 H3Y1 H4C11 H4C15 H4C9 HAP1 HAPLN4 HAS1 HAX1 HCK HCRT HEATR1 HEATR6 HECA HELT HENMT1 HERC6 HFE HHIPL2 HIF1AN HIF3A HINT3 HIPK4 HIVEP3 HLA-DMA HLA-DMB HLA-DOA HLF HM13 HMCN1 HMGN5 HNF1A HNF1B HORMAD2 HOXA2 HOXA3 HOXA6 HOXA7 HOXB1 HOXB13 HOXB3 HOXB4 HOXB7 HOXC5 HOXD12 HOXD9 HPD HPGD HRCT1 HRH1 HSD17B1 HSFX1 HSFX2 HSH2D HSPA4 HSPB7 HSPH1 HTR1E HTR2C HTR5A HUS1B HYAL1 HYDIN ICAM4 IDH3B IFI27 IFI35 IFITM1 IFITM2 IFNL3 IFT52 IGFLR1 IGFN1 IGSF1 IGSF21 IGSF22 IKBKG IL17B IL18 IL18BP IL1RAP IL1RN IL24 IL27 IL2RB IL3 IL34 IL4I1 IMMP1L ING4 INHBE INO80B INTS2 INTS8 IRF9 IRGC ISG15 ISLR ISX ITFG2 ITGA1 ITGAD ITGBL1 ITIH3 ITM2A IWS1 IZUMO1 IZUMO2 JAM2 JPH3 KBTBD12 KBTBD6 KCNE5 KCNIP1 KCNIP3 KCNJ4 KCNJ8 KCNK10 KCNMA1 KCNMB1 KCNN2 KCTD2 KHDC1 KIAA0513 KIAA1671 KIF18A KIFC3 KIR2DL1 KIR2DL3 KIR2DS4 KLHDC7A KLHL31 KLHL32 KLHL33 KLHL35 KLK14 KLK2 KLK3 KLK5 KLK7 KLKB1 KNCN KNL1 KNSTRN KRABD4 KRT14 KRT20 KRT3 KRT33A KRT33B KRT34 KRT9 KRTAP10-11 KRTAP10-7 KRTAP2-1 KRTAP4-16 KRTAP4-4 KRTAP4-5 KRTAP5-10 KRTAP5-3 KRTAP5-4 KYAT1 L1CAM L3MBTL3 LAG3 LAIR1 LAMA4 LAMB3 LANCL2 LAPTM5 LCN2 LDAH LDHC LDLRAD2 LEFTY1 LEFTY2 LEO1 LETMD1 LGALS7 LGALS7B LGALS9 LGR5 LIAS LIF LILRA2 LILRB3 LIMS2 LIN28A LINGO1 LIPJ LOC100533997 LOC122455340 LOXHD1 LPAR5 LPIN1 LRG1 LRGUK LRIF1 LRPPRC LRRC15 LRRC25 LRRC3B LRRC49 LRRC4B LRRN4 LRRN4CL LRRTM1 LRTM2 LSAMP LSG1 LSM6 LTA LTBP1 LTF LTK LTV1 LY6G5B LYRM1 LZTFL1 LZTS2 MAGEA1 MAGEA10 MAGEA12 MAGEA2 MAGEA2B MAGEA9 MAGEA9B MAGEB17 MAGEB6 MAGEH1 MANEAL MAP2K5 MAP3K7CL MAP9 MAPK10 MARK3 MARK4 MARS1 MASP1 MATK MB MBTPS2 MCCC2 MCCD1 MCM8 MDH1 MDP1 MECOM MED18 MED28 MED30 MEIKIN MEIOSIN METTL15 METTL17 MFAP4 MGAT5B MGST2 MICA MICAL2 MICU3 MID1IP1 MID2 MLKL MLXIPL MMACHC MNAT1 MNS1 MOB3B MORC1 MORN2 MORN3 MOS MOSPD3 MOV10 MOV10L1 MPG MPIG6B MPL MPV17L MPZL3 MRE11 MRFAP1L1 MRGPRG MRGPRX3 MRPL1 MRPL13 MRPL50 MRPL58 MRPS15 MRPS18B MRPS21 MRPS25 MRRF MRS2 MSANTD1 MSGN1 MSH4 MSMP MSTO1 MT1B MT1E MTBP MTERF1 MTFMT MTIF2 MTMR11 MTMR8 MTREX MTTP MUC3A MUC4 MUC5AC MUCL3 MVB12A MVP MX1 MX2 MXI1 MYBPHL MYC MYCN MYEOV MYH6 MYH7 MYL3 MYL7 MYLK2 MYO15A MYO1G MYO7B NAALAD2 NACA NAP1L3 NARS1 NAT10 NBDY NBL1 NBN NBPF11 NCF1 NCR2 NCR3 NDC80 NDUFAF1 NDUFC2 NEDD4L NEDD8-MDP1 NES NEU2 NEU4 NEUROD1 NEUROD2 NEXMIF NFIX NFKBIZ NIBAN3 NIF3L1 NIPAL2 NKAPD1 NKX2-2 NKX6-3 NMBR NME7 NME9 NMT1 NMUR2 NODAL NOL12 NOL6 NOL7 NONO NOP10 NOP53 NOP58 NOTCH4 NPAS4 NPHS1 NPLOC4 NPM3 NR0B2 NR2C2AP NR2F1 NRL NRXN3 NSA2 NSRP1 NSUN3 NT5DC4 NTF3 NTNG1 NTRK2 NTRK3 NTS NUDC NUDT12 NUDT15 NUDT17 NUDT5 NUF2 NUP58 NUP62CL NUP88 NUTM1 NXF2B OLFM3 OLFML3 OMP OPN1LW OR10S1 OR14A2 OR14L1 OR3A2 OR51D1 OR52N2 OR6B2 OR6B3 ORC5 OS9 OSGEP OSR1 OTOP3 OVCH1 OXER1 OXSM P2RX1 P3R3URF PABIR3 PABPC5 PACC1 PACRGL PADI1 PADI3 PADI4 PADI6 PAGE1 PAGE4 PAH PALMD PAN2 PANX3 PAX9 PBDC1 PBLD PCCB PCDH1 PCDH11Y PCDH12 PCDH18 PCDH8 PCDHGB5 PCDHGC3 PCOLCE PCP4 PCSK1 PCSK2 PCSK9 PCYT1B PDE4B PDE4D PDE4DIP PDE6B PDPN PDZD9 PDZK1IP1 PDZRN4 PEBP4 PEX3 PFDN1 PFDN5 PFDN6 PFKP PGAM2 PGLYRP2 PGLYRP4 PHGR1 PHYHD1 PHYHIP PI16 PIF1 PIGB PIGBOS1 PIGT PIH1D2 PIK3R4 PIN4 PIPOX PKD1L2 PKD2L1 PLA2G2D PLA2G2F PLA2G3 PLCD4 PLD4 PLEKHA4 PLEKHA6 PLEKHB1 PLEKHG4 PLEKHM3 PLPP7 PLPPR1 PLVAP PMIS2 PMVK PNLDC1 PNOC POLR2J2 POLR2M POLR3B POLR3C POM121C POM121L12 POM121L2 PON1 PON3 POTEF POTEH POTEJ POTEM POU2AF3 POU5F1B PPIL3 PPP1R15B PPP1R1C PPP1R42 PPP1R8 PRAC1 PRCC PRDM1 PRDM11 PRDM6 PRDM9 PRIM1 PRIM2 PRKAR1A PRKG2 PRLR PRM1 PRM2 PROC PROZ PRP4K PRR20A PRR20B PRR20C PRR20D PRR20E PRR23E PRSS33 PRSS55 PRSS56 PRSS8 PRTN3 PSD4 PSENEN PSG1 PSG11 PSG2 PSG5 PSG6 PSG7 PSG8 PSG9 PSKH2 PSMB11 PSMD3 PSMD5 PSORS1C1 PTCH1 PTH1R PTH2R PTN PTRH2 PTX4 PYGM QARS1 QRFP R3HDML RAB17 RAB18 RAB38 RAB3GAP1 RAB40AL RAB6C RABIF RABL2A RABL3 RAD51B RAI2 RAPGEF5 RAPGEF6 RAPGEFL1 RARA RASGRP4 RBBP5 RBBP9 RBFOX2 RBM18 RBM25 RBM28 RBM34 RBM39 RBM41 RBMS2 RBMY1B RBMY1D RBMY1E RBMY1F RBMY1J RCVRN RDH5 RDM1 REC114 REC8 RECQL5 REPIN1 RERG RFC3 RFX4 RFX5 RGS10 RGS5 RGS7BP RHCG RIGI RIMBP2 RINT1 RIOK2 RLBP1 RLIG1 RLN3 RNASE7 RNASEH2C RNASEL RNF111 RNF112 RNF113A RNF115 RNF169 RNF183 RNF185 RNF222 RNF39 RNF40 RNF43 RNF5 RNF7 ROBO2 ROBO4 RORC RPA2 RPAIN RPF1 RPL10L RPL21 RPL23 RPL30 RPL37 RPL37A RPL9 RPS12 RPS6 RPS6KC1 RPS7 RPS9 RPSA2 RRN3 RSL1D1 RSPH4A RSPH9 RTBDN RTL1 RTN2 RTTN RUNX1T1 RXFP4 S100A12 S100A14 S100A3 S100A5 S100A9 S100B S100P S1PR3 SACK1A SAGE1 SAMD13 SAP30BP SARS2 SATB2 SATL1 SAXO1 SBSN SCARA5 SCARF1 SCFD2 SCGB1D1 SCGN SCIMP SCIN SCN4A SCNM1 SCNN1D SCT SDAD1 SDHAF3 SEC14L1 SELENBP1 SELENOP SELPLG SEMA4A SEMA5B SEMA6D SEPTIN1 SERBP1 SERPINA10 SERPINA2 SERPINA5 SERPINB5 SERPINF1 SETD4 SETDB1 SFPQ SFT2D3 SFTPA1 SGCA SGIP1 SGMS2 SH2B2 SH2D7 SH3BGRL SH3TC2 SHC4 SHF SHISA7 SHISAL1 SHLD1 SHOC1 SHOX SHOX2 SHROOM4 SIGLEC12 SIGLEC5 SIGLEC7 SIGLEC8 SIGLEC9 SIRPB2 SIX6 SKOR2 SLA SLAMF9 SLC15A3 SLC16A11 SLC17A8 SLC18B1 SLC1A5 SLC22A11 SLC22A7 SLC22A8 SLC25A31 SLC25A32 SLC25A45 SLC25A48 SLC25A52 SLC25A53 SLC26A1 SLC26A2 SLC26A4 SLC27A5 SLC2A5 SLC2A9 SLC33A1 SLC35A2 SLC38A11 SLC38A4 SLC38A5 SLC38A9 SLC39A12 SLC39A2 SLC41A3 SLC4A1 SLC50A1 SLC52A3 SLC5A5 SLC6A16 SLC6A7 SLC7A9 SLC8A2 SLFN11 SMARCD2 SMPDL3B SMYD3 SNAP23 SNAP25 SNCG SNRPC SNRPD1 SNURF SOFU1 SOX14 SOX15 SOX4 SP100 SP110 SP7 SP8 SPAAR SPACA5 SPAG17 SPANXD SPATA12 SPATA13 SPATA18 SPATA9 SPATC1L SPDYC SPEF1 SPEF2 SPEGNB SPG11 SPHKAP SPIN2B SPMAP1 SPMIP8 SPMIP9 SPOCK2 SPOCK3 SPON1 SRA1 SRC SREK1IP1 SRPRB SSPN SSR2 SSTR1 STAM STAM2 STAP2 STARD10 STAT4 STAT5A STEAP1 STEAP1B STEAP4 STH STK11IP STK31 STMND1 STPG4 STRA6 STT3A STX1B STYK1 SULT1A2 SULT1A3 SULT1A4 SULT1B1 SUPT16H SUPT20HL2 SYAP1 SYCE1 SYCN SYSRN SYT1 SYT17 SYTL1 TACC1 TACR2 TAF1 TAF11L10 TAF11L7 TAF12 TAF1A TAF1C TAF7 TAL1 TBC1D19 TBC1D2 TBC1D28 TBC1D3B TBC1D3F TBC1D3G TBC1D3H TBC1D3I TBC1D3L TBC1D8B TBCK TBL1X TBX18 TBX5 TCAF1 TCEAL8 TCEAL9 TCF23 TCP11X1 TCP11X2 TDRD1 TDRD15 TEKTIP1 TERB1 TEX12 TEX13D TEX19 TEX2 TEX29 TEX48 TEX55 TFAP2E TFCP2 TFF1 TFF2 TFF3 TFR2 TGM1 THAP10 THBS2 THOC3 THSD7A TIAL1 TIGD4 TIMELESS TIMM10B TK2 TKTL2 TLCD3B TLDC2 TLL1 TLR9 TM4SF1 TMBIM6 TMC2 TMEM106A TMEM114 TMEM119 TMEM125 TMEM126A TMEM14A TMEM161B TMEM233 TMEM239 TMEM247 TMEM248 TMEM26 TMEM33 TMEM39A TMEM40 TMEM42 TMEM70 TMEM89 TMEM92 TMF1 TMOD3 TMPRSS12 TMPRSS13 TMPRSS3 TMPRSS5 TMSB15A TMSB15B TMT1B TNC TNF TNFRSF10D TNFRSF13B TNFRSF1A TNFRSF8 TNRC18 TNS1 TNXB TOGARAM2 TOLLIP TOMM40L TOR1A TP53AIP1 TP53TG3 TP53TG3B TP53TG3D TPD52L1 TPH1 TPRX2 TPX2 TRAM1L1 TREH TREM2 TREML1 TREML4 TRIB3 TRIM17 TRIM2 TRIM27 TRIM29 TRIM58 TRIM6 TRIM6-TRIM34 TRIM61 TRMT10A TRMT2B TRMT6 TRPC3 TRPC5 TRPM1 TSLIG2 TSPAN10 TSPAN12 TSPOAP1 TSPYL5 TSSK1B TTC8 TTLL2 TUBA1A TUBA3C TUBA4B TUBGCP3 TUFT1 TULP1 TVP23A TXNL4B TYROBP TYSND1 U2AF1L4 UBA1 UBASH3A UBE2L3 UBE2U UBE4A UBLCP1 UBN2 UBOX5 UBR1 UBR2 UFM1 UGGT2 UNC45A UNC45B UPK1A UPK3BL1 UPK3BL2 UPRT UQCC1 USE1 USP18 USP51 UTP11 UTP14A UTP25 UTP3 UTY VAMP8 VAV1 VCAN VDAC1 VGLL4 VHLL VIL1 VILL VIPR2 VMO1 VMP1 VPREB1 VPS50 VSIG10L2 VSX1 VSX2 VTA1 VWA5B1 WDR13 WDR46 WDR5 WFDC1 WFIKKN2 WHR1 WNT2B WNT5A WWOX XAGE3 XIAP XKR6 XKRX XPNPEP2 XPOT XTBD1 YPEL4 ZBP1 ZBTB33 ZBTB40 ZBTB8B ZC3H6 ZC3H7B ZC3HAV1 ZCCHC12 ZCCHC8 ZDBF2 ZDHHC1 ZDHHC15 ZDHHC19 ZFAT ZFP57 ZFX ZFYVE16 ZFYVE26 ZGLP1 ZIC1 ZIC4 ZIM2 ZKSCAN4 ZMYM3 ZMYND8 ZNF132 ZNF134 ZNF136 ZNF138 ZNF14 ZNF155 ZNF17 ZNF175 ZNF182 ZNF184 ZNF189 ZNF221 ZNF223 ZNF226 ZNF230 ZNF233 ZNF234 ZNF266 ZNF273 ZNF280B ZNF280C ZNF283 ZNF302 ZNF304 ZNF311 ZNF317 ZNF331 ZNF343 ZNF345 ZNF346 ZNF385D ZNF417 ZNF439 ZNF45 ZNF501 ZNF530 ZNF534 ZNF540 ZNF543 ZNF550 ZNF560 ZNF578 ZNF587B ZNF613 ZNF620 ZNF630 ZNF648 ZNF649 ZNF665 ZNF671 ZNF677 ZNF681 ZNF69 ZNF711 ZNF716 ZNF723 ZNF724 ZNF728 ZNF729 ZNF730 ZNF737 ZNF738 ZNF750 ZNF763 ZNF777 ZNF790 ZNF804A ZNF81 ZNF830 ZNF836 ZNF875 ZNF883 ZNF92 ZNF99 ZNG1B ZNG1E ZNG1F ZP1 ZRANB2 ZSCAN12 ZSCAN16 ZSCAN22 ZSWIM3 ZWINT
